Paper: PMC8088023
Source: Rummagene, which extracts columns of genes from supplementary tables. Genes are given as human symbols even where the study used another organism, and not in the table's order.

Column: 13223_2021_526_MOESM2_ESM.xlsx-Sheet1-Unnamed_2
Caption: of the amplicons, amplification primers, and product size can be found in Additional file **2**  Additional file 2: Table S2. Description of data: Target DNA methylation sequence information
Genes (17): ACE, GSTT1, GSTP1, ADAM33, TAP2, IL13, IL4, TLR2, TGFB1, ADRB2, HAVCR2, GSTM1, KCNE4, TAP1, GATA3, IL4R, CD14

Column: 13223_2021_526_MOESM1_ESM.xlsx-sheet1-Table_S1_Twenty-five_AR_genes_retrieved_from_Phenopedia_database_and_references_to_the_original_publication_reporting_their_association_to_AR
Caption: in the promoter of genes of interest were selected according to the following criteria: (**1**)  Additional file 1: Table S1. Description of data: twenty-five AR genes retrieved from Phenopedia database and references to the original publication reporting their association to AR
Genes (25): CD14, KCNE4, FCER1A, GSTM1, TAP1, IL1A, GSTP1, FOXP3, IL1B, ACE, GATA3, HAVCR2, TAP2, TGFB1, TLR4, IL4R, IL13, TNF, IL18, ADAM33, IL4, GSTT1, ADRB2, TLR2, IL1RN
